Gene lists read by software from the paper's tables and supplementary files (Rummagene). Names were converted to human gene symbols, whatever the organism studied; row order is not kept.

Genes (1881): AASS, ABAT, ABCC1, ABCC4, ABCD3, ABCE1, ABCF1, ABCF2, ABHD10, ABHD12, ABHD16A, ABHD17B, ACAD8, ACAD9, ACADS, ACADVL, ACAT1, ACAT2, ACBD3, ACIN1, ACLY, ACO1, ACO2, ACOT7, ACOX1, ACP1, ACP2, ACSF2, ACSF3, ACSL3, ACSS1, ACTB, ACTG1, ACTN1, ACTN4, ACTR10, ACTR1A, ACTR2, ACTR3, ADA, ADA2, ADAM10, ADAM15, ADAM17, ADAM22, ADAM9, ADD1, ADGRA3, ADGRL1, ADH5, ADPGK, ADRM1, ADSL, ADSS2, AEBP1, AFG3L2, AGA, AGK, AGPAT1, AGPAT5, AGPS, AHSG, AIFM1, AIP, AK2, AKAP1, AKR1A1, AKR1B1, ALCAM, ALDH18A1, ALDH3A2, ALDH4A1, ALDH5A1, ALDH6A1, ALDOA, ALG12, ALG3, ALG6, ALG8, ALG9, ALKBH5, AMPD2, ANO6, ANP32A, ANP32B, ANP32E, ANTXR1, ANXA1, ANXA11, ANXA2, ANXA6, ANXA7, AP2B1, APEX1, API5, APLP2, APMAP, APOH, APOOL, APP, AQP3, ARCN1, ARF4, ARHGDIB, ARID1A, ARL3, ARL6IP1, ARL6IP4, ARL6IP6, ARMC8, ARPC1B, ARSA, ARSB, ARV1, ASIC1, ATAD1, ATF6B, ATG13, ATIC, ATL3, ATP11B, ATP1A1, ATP1A3, ATP1B1, ATP1B3, ATP23, ATP2A2, ATP2A3, ATP2B4, ATP5F1A, ATP5F1C, ATP5F1E, ATP5MF, ATP5PD, ATP6V0A1, ATP6V0A2, ATP6V1A, ATP6V1B2, ATP6V1C1, ATP6V1G1, ATRN, ATXN10, ATXN2L, B2M, B3GALNT2, B3GALT6, B3GLCT, B3GNT2, B4GALNT1, B4GALT1, B4GAT1, BCAM, BCAP29, BCAT1, BCAT2, BCHE, BCKDHB, BCLAF1, BDH1, BLVRA, BMPR2, BOD1L1, BOP1, BORCS6, BPNT1, BPNT2, BRD4, BRD7, BRD9, BRI3, BRK1, BSG, BST1, BST2, BTN2A1, BTN3A1, BTN3A2, BTN3A3, BUB3, BYSL, C18orf32, C1GALT1, C1QBP, C1orf159, C1orf174, C1orf35, C5orf22, C6orf89, C8orf33, C8orf82, CACNA2D2, CACYBP, CADM1, CADM4, CALR, CAMLG, CAND1, CANT1, CANX, CAP1, CAPN1, CAPNS1, CAPRIN1, CAPZA1, CAPZA2, CAPZB, CARS1, CASD1, CASP7, CAST, CAT, CBX3, CBX8, CCAR2, CCDC47, CCKBR, CCND3, CCT2, CCT3, CCT4, CCT5, CCT6A, CCT7, CCT8, CD109, CD151, CD1A, CD1B, CD1D, CD1E, CD226, CD274, CD28, CD320, CD38, CD3E, CD3G, CD4, CD46, CD48, CD5, CD55, CD58, CD59, CD6, CD63, CD68, CD69, CD7, CD70, CD72, CD79A, CD81, CD82, CD83, CD93, CD99, CD99L2, CDC123, CDC37, CDC42, CDC50A, CDC5L, CDK11B, CDK6, CDK9, CDKAL1, CDKN2AIP, CDS2, CELF2, CEMIP2, CENPH, CERS5, CES3, CFL1, CHCHD2, CHCHD3, CHCHD6, CHCHD7, CHERP, CHLSN, CHORDC1, CHPF, CHPF2, CHST11, CHST12, CHST14, CHSY1, CIAO1, CIAPIN1, CIRSR, CISD1, CISD2, CLCC1, CLCN3, CLCN5, CLCN6, CLDND1, CLEC2B, CLGN, CLIC1, CLIC4, CLPB, CLPTM1, CLSTN1, CLSTN3, CLTC, CMAS, CMC1, CMC2, CMSS1, CNBP, CNN2, CNP, CNPY2, CNPY3, CNST, CNTFR, COA5, COA6, COA7, COIL, COLGALT1, COMMD4, COMT, COPS3, COPS4, COPS6, COPS7B, COQ3, CORO1A, CORO1C, COTL1, COX20, COX6B1, COXFA4, CPD, CPOX, CPSF6, CPT1A, CPT2, CPVL, CR2, CRELD1, CRELD2, CROT, CRTAP, CRYBG1, CRYZ, CSE1L, CSGALNACT2, CSNK2A1, CSNK2B, CSRP1, CST7, CSTF1, CSTF3, CTBP1, CTBS, CTCF, CTNNBL1, CTPS1, CTSA, CTSB, CTSC, CTSD, CTSG, CTSV, CTSW, CUL1, CUL4A, CUX1, CWF19L1, CWF19L2, CXADR, CYC1, CYRIB, DAG1, DAGLB, DARS1, DAXX, DAZAP1, DBNL, DCBLD1, DCBLD2, DCPS, DCTN3, DCXR, DDB1, DDOST, DDX1, DDX10, DDX17, DDX18, DDX19A, DDX23, DDX24, DDX39B, DDX3X, DDX42, DDX46, DDX5, DDX6, DEK, DENR, DFFA, DHCR7, DHPS, DHRS4, DHRS7, DHX15, DHX30, DHX8, DHX9, DIAPH1, DIPK1A, DIPK1B, DIPK2A, DKC1, DKK3, DLAT, DLD, DLGAP4, DNAJA1, DNAJA2, DNAJB1, DNAJB11, DNAJB14, DNAJC10, DNAJC11, DNAJC3, DNAJC7, DNASE2, DNM1L, DNM2, DNTTIP1, DOLPP1, DPM3, DPP10, DPP3, DPP4, DPP7, DPY19L1, DPY19L4, DPYSL2, DRAP1, DRG1, DSG1, DSG2, DSTN, DTNBP1, DUT, DYNC1I2, DYNC1LI1, DYNLL1, ECE1, ECH1, ECHS1, ECI2, ECSIT, EDC3, EDEM1, EDEM2, EDEM3, EEF1A1, EEF1A2, EEF1B2, EEF1G, EEF2, EFEMP1, EFNB1, EFNB3, EFTUD2, EHD1, EIF1AY, EIF2A, EIF2B1, EIF2S3, EIF3B, EIF3CL, EIF3D, EIF3E, EIF3G, EIF3K, EIF3L, EIF3M, EIF4E, EIF5, EIF5A, EIF5B, ELAC2, ELAPOR2, ELAVL1, ELL, ELOC, ELOVL1, ELOVL5, EMB, EMC1, EMC10, EMC4, EMC6, EMC8, EMP3, ENDOD1, ENO1, ENO2, ENPP1, ENPP4, ENTPD4, ENTPD5, ENTPD6, EPDR1, EPHA1, EPHA3, EPHB2, EPHX1, EPRS1, ERAP1, ERAP2, ERGIC1, ERGIC2, ERGIC3, ERH, ERI1, ERLEC1, ERLIN2, ERMP1, ERO1A, ERO1B, ERP29, ERP44, ESD, ESYT1, ESYT2, ETF1, ETFA, ETFB, ETHE1, EVI2B, EWSR1, EXOSC1, EXOSC4, EXOSC5, EXOSC6, EXOSC7, EXOSC8, EXT2, EXTL3, F11R, F13B, F2, F2R, FAF2, FAHD2B, FAM114A2, FAM120A, FAM20B, FAM234A, FAM3A, FAM3C, FARSB, FAS, FAT1, FBL, FBLN2, FCGRT, FDFT1, FDPS, FDXR, FECH, FEN1, FGFR1, FIP1L1, FKBP11, FKBP2, FKBP4, FKBP8, FKRP, FKTN, FLNA, FLNB, FLOT1, FLOT2, FNBP1, FRG1, FUBP1, FUCA1, FURIN, FUS, FZD1, FZD2, FZD6, G3BP1, G6PC3, G6PD, GAA, GALNS, GALNT1, GALNT10, GALNT11, GALNT2, GALNT6, GALNT7, GANAB, GAPDH, GAPDHS, GAR1, GART, GBA1, GC, GCAT, GCDH, GCNT4, GDE1, GDI1, GDI2, GET3, GFPT1, GFRA1, GGCX, GGT1, GGT7, GIMAP1, GLA, GLB1, GLB1L2, GLG1, GLIPR1, GLIPR2, GLMP, GLO1, GLOD4, GLRX, GLS, GLUD1, GMPS, GNAI2, GNAI3, GNAO1, GNAS, GNB1, GNB2, GNPAT, GNPDA1, GNPTAB, GNPTG, GNS, GOLM1, GOLM2, GORASP2, GOSR1, GOSR2, GOT2, GPA33, GPAA1, GPATCH1, GPATCH8, GPC1, GPC4, GPD1L, GPD2, GPI, GPR107, GPR108, GPR180, GPS1, GRK2, GRN, GRPEL1, GSDMD, GSK3B, GSPT1, GSR, GSTK1, GSTM1, GSTM3, GSTO1, GSTP1, GUSB, GXYLT1, GXYLT2, GZMA, H3C15, H6PD, HABP2, HACL2, HADH, HADHA, HADHB, HAGH, HARS2, HAT1, HCCS, HCFC1, HDAC1, HDAC2, HDAC8, HDGFL2, HELLS, HEXA, HEXB, HHIP, HIBCH, HINT1, HK1, HLA-A, HLA-B, HLA-C, HLA-E, HLA-F, HM13, HMGB1, HMGCL, HMOX2, HNRNPA0, HNRNPA1, HNRNPA2B1, HNRNPA3, HNRNPC, HNRNPD, HNRNPDL, HNRNPF, HNRNPH1, HNRNPK, HNRNPL, HNRNPM, HNRNPR, HNRNPU, HNRNPUL1, HNRNPUL2, HPRT1, HS2ST1, HSD17B10, HSD17B11, HSD17B12, HSD17B4, HSDL1, HSDL2, HSP90AA1, HSP90AB1, HSP90B1, HSPA1A, HSPA4, HSPA4L, HSPA8, HSPA9, HSPD1, HSPH1, HVCN1, HYAL2, HYOU1, IARS2, ICAM1, ICAM2, ICAM3, ICOS, IDH1, IDH2, IDH3A, IFI16, IFI30, IFNAR1, IFNAR2, IGF2BP3, IGF2R, IGSF3, IGSF8, IL10RB, IL17RA, IL1RAP, IL27RA, IL2RG, ILF2, ILF3, IMMT, IMPA1, IMPDH2, ING5, INPP5K, INTS14, IPO5, IRAG2, ISCU, IST1, ITFG1, ITGA1, ITGA2, ITGA3, ITGA4, ITGA5, ITGA6, ITGAL, ITGAV, ITGB1, ITGB2, ITGB3, ITM2A, ITM2B, ITM2C, JAG1, JAG2, JAM3, JMJD6, JTB, KARS1, KCNA3, KCNAB2, KCNK1, KCNK6, KDM1A, KDSR, KHSRP, KIAA0319L, KIAA2013, KIR3DL2, KIRREL1, KIRREL2, KIT, KLRG2, KNOP1, KPNA2, KPNA3, KPNA4, KPNA6, KPNB1, KPRP, KRT1, KRT10, KRT14, KRT2, KRT6B, KRT9, KTN1, L1CAM, L2HGDH, LAMB1, LAMP1, LAMP2, LAMP3, LAP3, LAPTM5, LARP1, LARP7, LARS1, LCK, LCP1, LDHA, LDHB, LDLR, LEF1, LEMD2, LEMD3, LEPROTL1, LETM1, LGALS1, LGALS3BP, LGALS9, LGMN, LIG1, LIPA, LMAN1, LMAN2, LMAN2L, LMBRD1, LMBRD2, LMF2, LMLN, LMNB1, LMNB2, LNPEP, LOC102724594, LONP1, LPCAT1, LPCAT3, LRFN4, LRFN5, LRP1, LRP10, LRP11, LRP12, LRP8, LRPPRC, LRRC38, LRRC47, LRRC59, LRRC8A, LRRFIP1, LSAMP, LSM7, LSS, LTA4H, LTBP4, LTF, LUC7L, LUC7L2, LUC7L3, LY9, LY96, LYAR, LYPLA1, LYPLA2, LYRM7, LYSMD3, M6PR, MACROD1, MAN1A1, MAN1A2, MAN2A1, MAN2A2, MAN2B1, MAN2B2, MANBA, MAP1A, MAP2K2, MAPK3, MARCKSL1, MARS2, MAT2A, MATR3, MAVS, MAZ, MBLAC2, MBNL1, MBOAT2, MBOAT7, MBTPS1, MBTPS2, MCAM, MCAT, MCCC1, MCCC2, MCM3, MCM5, MCM6, MCMBP, MCTS1, MDH1, MDH2, ME2, MEGF9, MELTF, MEPCE, MESD, METAP1, MFGE8, MFSD6, MGAT1, MGAT2, MGAT4A, MGAT5, MGST3, MIA3, MICOS10, MICU1, MIF, MINPP1, MIX23, MLEC, MME, MMUT, MOGS, MOSPD2, MOV10, MPC2, MPG, MPP1, MPPE1, MPV17L2, MPZL1, MRC2, MRM3, MRPL1, MRPL19, MRPL21, MRPL3, MRPL37, MRPL38, MRPL39, MRPS17, MRPS18B, MRPS2, MRPS22, MRPS7, MRPS9, MSN, MTA1, MTA2, MTCH1, MTCH2, MTERF4, MTHFD1, MTHFD1L, MTHFD2, MTPAP, MTX2, MVD, MVK, MYH9, MYL12B, MYL6B, MYO1G, MZB1, NAA10, NAA15, NAE1, NAGA, NAGPA, NAMPT, NANS, NAP1L4, NAPA, NASP, NAXE, NCAM1, NCEH1, NCR3LG1, NCSTN, NDC1, NDRG3, NDST1, NDST2, NDUFA10, NDUFA11, NDUFA8, NDUFAB1, NDUFAF4, NDUFAF5, NDUFB10, NDUFB11, NDUFS1, NDUFS2, NDUFS5, NDUFS8, NDUFV1, NDUFV2, NECTIN1, NECTIN2, NEGR1, NEO1, NEU1, NGFR, NHLRC2, NHP2, NIPSNAP1, NIPSNAP2, NKAP, NME2, NNT, NOAZFP, NOB1, NOMO2, NONO, NOP56, NOP58, NOTCH1, NOTCH2, NOTCH3, NPC1, NPC2, NPM1, NPTN, NRROS, NSD3, NSDHL, NSRP1, NSUN2, NT5C2, NT5C3A, NTPCR, NUCLEOLIN, NUDCD1, NUDT8, NUDT9, NUP153, NUP155, NUP210, NUP35, NUP50, NUP58, NUP93, NUSAP1, OAT, OCIAD1, OCIAD2, ODR4, OGDH, OGFOD3, OGFR, OLA1, OPA1, ORC3, OS9, OSBP, OSBPL8, OSBPL9, OSTC, OSTM1, OXCT1, OXSM, P2RX4, P3H1, P3H3, P3H4, P4HA1, P4HB, PA2G4, PABPC1, PACC1, PAFAH1B1, PAFAH1B3, PAICS, PAIP1, PANX1, PARK7, PARP1, PARP16, PBXIP1, PC, PCBP1, PCBP2, PCCA, PCK2, PCNA, PCYOX1, PCYOX1L, PDCD1, PDCD6IP, PDF, PDGFC, PDHA1, PDHB, PDIA3, PDIA5, PDIA6, PDK1, PDLIM1, PDPR, PDXP, PECAM1, PEDS1, PEMT, PES1, PEX11B, PEX19, PEX3, PFAS, PFKL, PFKP, PFN1, PGAM1, PGAP1, PGD, PGK1, PGRMC2, PHB1, PHF20, PHF20L1, PHF6, PHGDH, PI16, PI4K2A, PIGK, PIGS, PIGT, PIGX, PIP4K2A, PIP4P1, PIP4P2, PIP5K1A, PITPNB, PITRM1, PKM, PLA2G15, PLAUR, PLBD2, PLD3, PLG, PLOD1, PLOD3, PLP2, PLRG1, PLS3, PLXNA1, PLXNB1, PLXNB2, PLXND1, PM20D2, PMAIP1, PMPCB, PNMA2, PNN, PNP, PNPT1, PODXL, POFUT1, POFUT2, POGLUT1, POGLUT2, POLB, POLR1F, POLR1G, POMGNT1, POMGNT2, POMK, PORCN, POTEE, PPA1, PPA2, PPAN, PPAT, PPIA, PPIB, PPIF, PPIG, PPIL4, PPM1A, PPM1G, PPME1, PPP1CA, PPP1R10, PPP1R7, PPP2CA, PPP2R1A, PPP2R5D, PPP4C, PPP4R2, PPP5C, PPP6C, PPP6R3, PPT1, PPT2, PRAF2, PRCP, PRDX1, PRDX2, PRDX3, PRDX4, PRDX5, PRDX6, PREB, PREP, PRIM1, PRKCB, PRKCSH, PRMT1, PRMT5, PRNP, PRP4K, PRPF19, PRPF3, PRPF31, PRPF38A, PRPF38B, PRPF4, PRPF40A, PRPS1, PRPSAP1, PSAP, PSAT1, PSMA2, PSMA3, PSMA4, PSMA6, PSMA7, PSMB1, PSMB2, PSMB7, PSMC2, PSMD1, PSMD11, PSMD12, PSMD13, PSMD2, PSMD3, PSMD4, PSMD6, PSMD7, PSMD8, PSME2, PSME3, PSMG2, PTBP1, PTDSS1, PTGES3, PTK7, PTP4A2, PTPRA, PTPRC, PTRH2, PTTG1IP, PUF60, PUM1, PUM3, PUS7, PWP2, PXDN, PXYLP1, PYCR1, QSOX2, R3HCC1, RAB11FIP1, RAB14, RAB18, RAB1A, RAB21, RAB2B, RAB3D, RAB7A, RAC1, RAC2, RACK1, RAET1L, RALY, RAN, RANBP1, RAP1A, RAP1B, RAP2C, RARS2, RB1, RBBP4, RBBP7, RBM17, RBM22, RBM25, RBM39, RBM8A, RBMX2, RBPJ, RCC1, RCC2, RCE1, RDH11, RECK, REEP5, RETSAT, RFC3, RFNG, RFTN1, RHBDD2, RHOA, RHOG, RHOU, RMDN3, RNASEH2B, RNASET2, RNF114, RNF13, RNF130, RNF149, RNF150, RNF167, RNF169, RNH1, RNMT, ROMO1, RP9, RPA1, RPA2, RPL10, RPL10A, RPL11, RPL12, RPL13A, RPL14, RPL17, RPL18, RPL18A, RPL22, RPL23, RPL24, RPL27A, RPL28, RPL3, RPL30, RPL32, RPL34, RPL36, RPL4, RPL5, RPL7, RPL7A, RPL8, RPL9, RPLP0, RPLP1, RPN1, RPN2, RPP30, RPRD1B, RPS11, RPS12, RPS14, RPS15A, RPS16, RPS17, RPS2, RPS20, RPS21, RPS23, RPS25, RPS26, RPS27A, RPS28, RPS29, RPS3, RPS3A, RPS4X, RPS5, RPS6, RPS8, RPSA, RRBP1, RRM1, RRM2, RRP1, RRP12, RRP1B, RRP9, RSAD1, RSBN1, RSBN1L, RSL1D1, RSRC2, RTCB, RTN3, RTN4, RTN4R, RTN4RL2, RTRAF, RUSF1, RUVBL1, RUVBL2, SAAL1, SACM1L, SAE1, SAFB, SAMM50, SAR1A, SARS2, SART1, SART3, SC5D, SCAF1, SCAF11, SCAMP1, SCAMP3, SCAMP4, SCARB2, SCCPDH, SCP2, SDCBP, SDF2L1, SDHA, SDHB, SDHC, SDK2, SDR39U1, SEC22A, SEC61A1, SEC62, SEC63, SEL1L, SELL, SELPLG, SEMA4C, SEMA4D, SEMA4F, SEMA7A, SEPHS2, SERBP1, SERINC3, SERINC5, SERPINB8, SERPINH1, SEZ6L2, SF1, SF3A2, SF3A3, SF3B1, SF3B3, SFPQ, SFXN1, SFXN4, SGPL1, SGPP1, SGTA, SH2D1A, SHISA2, SHMT1, SHMT2, SIAE, SIDT2, SIGIRR, SIL1, SIRPA, SIRPG, SIRT2, SIT1, SKP1, SLC11A2, SLC12A7, SLC14A1, SLC15A4, SLC16A3, SLC16A7, SLC17A5, SLC19A1, SLC1A1, SLC1A4, SLC1A5, SLC22A17, SLC25A1, SLC25A10, SLC25A12, SLC25A20, SLC25A22, SLC25A24, SLC25A3, SLC25A4, SLC25A40, SLC25A5, SLC26A6, SLC29A1, SLC2A1, SLC2A13, SLC30A1, SLC30A7, SLC31A1, SLC33A1, SLC35A2, SLC35F6, SLC38A1, SLC38A12, SLC38A2, SLC38A7, SLC38A9, SLC39A10, SLC39A14, SLC39A6, SLC39A8, SLC3A2, SLC40A1, SLC41A3, SLC43A1, SLC43A3, SLC44A1, SLC44A2, SLC49A4, SLC4A7, SLC5A3, SLC5A6, SLC7A1, SLC9A9, SLCO3A1, SLIT1, SLK, SLTM, SMARCA4, SMARCA5, SMARCC1, SMARCD1, SMC1A, SMC2, SMNDC1, SMO, SMU1, SNAPIN, SND1, SNRNP40, SNRPB, SNRPC, SNRPD2, SNRPD3, SNRPE, SNRPF, SNU13, SNX1, SNX5, SON, SORD, SORL1, SORT1, SP110, SPARC, SPCS2, SPINT1, SPINT2, SPOCK2, SPPL2A, SPPL2B, SPRING1, SPRY4, SPTAN1, SPTBN1, SPTLC1, SPTLC2, SPTY2D1, SQOR, SREK1, SREK1IP1, SRI, SRP19, SRP68, SRP72, SRP9, SRPK1, SRPRB, SRRM1, SRRM2, SRRT, SRSF1, SRSF4, SRSF7, SRSF9, SSB, SSRP1, SSU72, ST3GAL2, ST3GAL4, ST6GAL1, ST8SIA4, STAT1, STIM1, STIM2, STING1, STIP1, STK39, STOML2, STRAP, STRBP, STRIP1, STRN, STS, STT3A, STT3B, STX12, STX16, STX4, STX7, STX8, STXBP2, SUCLA2, SUCLG1, SUCLG2, SUCO, SUGT1, SUMF1, SUMF2, SUN2, SUPT16H, SURF4, SURF6, SUSD1, SV2A, SYNCRIP, SYPL1, TACC1, TAF15, TAF3, TAF4, TAF5, TAF6, TAGLN2, TALDO1, TANGO6, TAOK3, TAP2, TAPBP, TAPBPL, TAPT1, TARS1, TBC1D15, TBCCD1, TBL2, TCEA1, TCERG1, TCOF1, TCP1, TCTN3, TDP2, TDRKH, TECR, TEX264, TF, TFAM, TFRC, TGFB1, THEM6, THOP1, THUMPD1, THY1, TIMCC, TIMM10, TIMM13, TIMM17A, TIMM29, TIMM50, TIPRL, TKT, TLR3, TM2D1, TM2D2, TM2D3, TM6SF1, TM7SF3, TM9SF1, TM9SF2, TM9SF3, TM9SF4, TMC8, TMED3, TMED5, TMED7, TMED8, TMED9, TMEM106B, TMEM106C, TMEM120A, TMEM126A, TMEM147, TMEM154, TMEM161A, TMEM175, TMEM192, TMEM214, TMEM219, TMEM248, TMEM268, TMEM33, TMEM50A, TMEM59, TMEM63C, TMEM67, TMEM87A, TMEM87B, TMEM9B, TMIGD2, TMPO, TMTC3, TMUB2, TMX1, TMX2, TNFRSF10A, TNFRSF10B, TNFRSF14, TNFRSF1A, TNFRSF4, TNFRSF8, TOMM40, TOMM70, TOP1, TOR1AIP1, TOR1AIP2, TOR1B, TOR2A, TOR3A, TPBG, TPI1, TPM4, TPP1, TPP2, TPRA1, TPRKB, TPST2, TPT1, TPX2, TRAF3IP3, TRAP1, TRAPPC5, TRAT1, TRMT10C, TRPM4, TSKU, TSLIG3C, TSPAN13, TSPAN14, TSPAN2, TSPAN5, TSPAN7, TSPYL5, TSR1, TST, TTC17, TTF1, TTYH3, TUBA1A, TUBA1B, TUBB, TUBG1, TUSC3, TWF2, TWSG1, TXLNG, TXN, TXNDC15, TXNDC5, TXNRD1, TYMS, U2AF2, U2SURP, UBA1, UBA2, UBA52, UBE2D1, UBE2I, UBE3A, UBR7, UBXN4, UGGT1, UGP2, UNC93B1, UQCRC1, UQCRC2, UQCRH, UROD, USO1, USP11, USP14, USP39, USP5, UST, UTP18, UXS1, VAPA, VAPB, VARS1, VAT1, VCP, VDAC1, VDAC2, VDAC3, VIM, VKORC1, VKORC1L1, VLDLR, VMA12, VPS13C, VPS26B, VPS35, VPS4B, VRK1, VSIG10, VSIR, VTA1, WAC, WARS1, WDR1, WDR26, WDR36, WDR44, WDR5, WDR77, XAB2, XPNPEP1, XPO1, XRCC5, XRCC6, XRN2, XXYLT1, XYLT2, YARS1, YBEY, YWHAB, YWHAE, YWHAH, YWHAQ, YWHAZ, ZC3H11A, ZC3H13, ZC3H14, ZC3H4, ZC3HAV1, ZDHHC18, ZDHHC20, ZDHHC24, ZDHHC4, ZFPL1, ZNF787, ZRANB2
Column: media-1.xlsx-CS-Cys_identifier-gene
Caption: protein database aggregating the localization information from the Human Protein Atlas78, UniProtKB79 and CellWhere80 (**Table S1**)

Genes (1185): ABCB1, ABCB11, ABCC1, ABCC4, ABCE1, ABHD10, ACADVL, ACAP1, ACAP3, ACAT1, ACAT2, ACIN1, ACLY, ACO2, ACOT7, ACOT9, ACP2, ACTA1, ACTB, ACTG1, ACTN1, ACTN4, ACTR1B, ACTR2, ACTR3, ACVR1, ADAM10, ADAM15, ADAM17, ADAM19, ADAM8, ADCY7, ADGRG5, ADH5, ADPGK, ADRB2, ADSS2, AFG3L2, AGK, AGPAT5, AHSG, AIFM1, AIP, AK2, AKR1B1, AKR7A2, ALB, ALCAM, ALDH1L2, ALDH5A1, ALDH6A1, ALDOA, ALG3, AMIGO2, AMPD2, ANO6, ANO9, ANP32A, ANP32B, ANPEP, ANXA1, ANXA11, ANXA2, ANXA6, ANXA7, AP2A2, APEX1, APMAP, APOH, AQP3, ARF4, ARHGDIB, ARHGEF1, ARL6IP1, ARL6IP4, ARL6IP6, ARPC1B, ARPC2, ARRB2, ATG3, ATIC, ATL3, ATP13A3, ATP1A1, ATP1A2, ATP1B1, ATP1B3, ATP2A1, ATP2A2, ATP2A3, ATP2B3, ATP2B4, ATP5F1E, ATP5MF, ATP5PD, ATP6V1A, ATP6V1G1, AZGP1, B2M, B3GALT6, B3GNT2, B4GALT1, BCLAF1, BDH1, BMPR2, BPNT2, BRD3, BSG, BST1, BST2, BTLA, BTN2A1, BTN3A1, BTN3A2, BTN3A3, BZW1, C1GALT1, C1QBP, C1orf159, C1orf35, CA9, CAAP1, CACYBP, CADM1, CALR, CAND1, CANT1, CANX, CAP1, CAPN1, CAPN2, CAPN9, CAPNS1, CAPZA1, CAPZA2, CAPZB, CASP1, CAT, CBR1, CBX3, CBX5, CCAR2, CCDC47, CCR6, CCR7, CCT2, CCT3, CCT4, CCT5, CCT6A, CCT7, CCT8, CD101, CD109, CD14, CD151, CD160, CD2, CD200, CD200R1, CD226, CD27, CD274, CD28, CD300A, CD36, CD37, CD38, CD3E, CD3G, CD4, CD40, CD44, CD46, CD48, CD5, CD53, CD55, CD59, CD6, CD69, CD7, CD70, CD72, CD82, CD83, CD84, CD8A, CD8B, CD93, CD99, CD99L2, CDC37, CDC42, CDC50A, CDK11A, CELF2, CEMIP2, CERS5, CFL1, CHCHD2, CHCHD3, CHLSN, CHST11, CHST12, CISD1, CISD2, CLDND1, CLEC12A, CLEC2B, CLEC2D, CLIC1, CLTC, CLTCL1, CLYBL, CNN2, CNNM4, CNP, CNPY3, CNPY4, COLGALT1, COPA, COPB2, CORO1A, CORO7, COTL1, COX20, CPD, CPM, CPNE1, CPNE3, CPOX, CPSF6, CR1, CR2, CRELD1, CRELD2, CRIP1, CRLF3, CRTAM, CRYZ, CS, CSGALNACT2, CSK, CSNK2B, CTCF, CTLA4, CTSB, CTSC, CTSG, CTSW, CXCL13, CXCR3, CXCR5, CXCR6, CYBB, CYC1, DAG1, DARS1, DBNL, DCPS, DDB1, DDX1, DDX17, DDX21, DDX24, DDX39A, DDX39B, DDX42, DDX5, DDX55, DDX6, DECR1, DEFA1, DEK, DENR, DGKA, DHRS7, DHX15, DHX9, DKC1, DNAJB13, DNAJC10, DNAJC3, DNASE1L1, DOK2, DPAGT1, DPP4, DPYSL2, DSG1, DSP, DSTN, DUT, ECH1, EEF1A1, EEF1A2, EEF1B2, EEF1G, EEF2, EFNB1, EIF2S1, EIF2S3, EIF3B, EIF3C, EIF3D, EIF3L, EIF4A1, EIF4E, EIF4H, EIF5A, EIF5B, ELAVL1, ELMO1, EMB, EMC1, EMC6, EMC8, EML3, ENG, ENO1, ENPP1, ENPP4, ENTPD1, ENTPD4, EOGT, EPHA1, EPHA4, EPX, ERAP1, ERGIC3, ERI1, ERLEC1, ERMP1, ERO1A, ERP44, ESD, ESYT1, ETFA, ETFDH, ETHE1, EVI2B, EXOSC1, EXOSC7, EXOSC8, EZR, F11R, F2R, FABP5, FAM20B, FAM3A, FAM3C, FARSB, FAS, FBL, FCAR, FCGR1A, FCGR3B, FCMR, FCRL3, FDFT1, FERMT3, FGFBP2, FKBP11, FKBP2, FKBP4, FKBP5, FLG2, FLNA, FMNL1, FNBP1, FSIP2, FUBP1, FURIN, FXYD7, FYN, G6PD, GALNT1, GALNT10, GALNT2, GALNT6, GALNT7, GANAB, GAPDH, GAPDHS, GART, GBP2, GC, GDE1, GDI1, GDI2, GFPT1, GGT1, GIMAP1, GIMAP4, GIMAP5, GIMAP8, GLG1, GLIPR1, GLIPR2, GLOD4, GLRX, GLUD1, GLUD2, GNA13, GNAI1, GNAI2, GNAI3, GNAS, GNB1, GNB2, GNLY, GNPTG, GNS, GOLM2, GOSR1, GOT2, GPA33, GPD2, GPI, GPR107, GPR171, GPR174, GPR183, GPX4, GRHPR, GRK2, GRK6, GRN, GSR, GSS, GSTK1, GSTP1, GXYLT1, GZMA, GZMB, GZMH, GZMM, H6PD, HACL2, HADHA, HAVCR2, HCCS, HCFC1, HDAC1, HDGF, HEXB, HFE, HINT1, HK1, HLA-A, HLA-B, HLA-C, HLA-DPA1, HLA-DQB2, HLA-DRA, HLA-DRB1, HLA-DRB5, HLA-E, HLA-F, HMGB1, HMGB2, HMGCL, HNRNPA1, HNRNPA1L2, HNRNPA2B1, HNRNPA3, HNRNPD, HNRNPF, HNRNPH1, HNRNPH2, HNRNPK, HNRNPL, HNRNPLL, HNRNPM, HNRNPR, HNRNPU, HNRNPUL1, HNRNPUL2, HP1BP3, HPRT1, HS2ST1, HSD17B10, HSD17B12, HSD17B4, HSDL2, HSP90AA1, HSP90AB1, HSP90B1, HSPA1A, HSPA2, HSPA4, HSPA8, HSPA9, HSPD1, HSPH1, HYOU1, IARS2, ICAM1, ICAM2, ICAM3, ICOS, IDH2, IFNAR1, IFNAR2, IFNGR1, IGF2R, IGFLR1, IGSF8, IL10RA, IL10RB, IL12RB1, IL15RA, IL17RA, IL18R1, IL1RAP, IL27RA, IL2RA, IL2RB, IL2RG, IL4I1, IL7R, ILF3, INPP5D, IQGAP1, ITGA1, ITGA2, ITGA2B, ITGA3, ITGA4, ITGA5, ITGA6, ITGAE, ITGAL, ITGAM, ITGAV, ITGAX, ITGB1, ITGB2, ITGB3, ITGB7, ITM2B, JAK1, JAM3, JTB, KARS1, KCNA3, KCNAB2, KDSR, KHSRP, KIAA2013, KLRB1, KLRC1, KLRC2, KLRD1, KLRG1, KLRK1, KPRP, KRT1, KRT10, KRT14, KRT16, KRT17, KRT2, KRT5, KRT6B, KRT78, KRT9, L1CAM, LAG3, LAIR1, LAMP1, LAMP2, LAMP3, LAP3, LASP1, LCK, LCP1, LDHA, LDHB, LDLR, LEF1, LEMD2, LGALS1, LGALS3, LILRA5, LILRB1, LILRB2, LIME1, LMAN2, LMCD1, LMLN, LMNA, LMNB1, LMNB2, LNPEP, LONP1, LPAR2, LPXN, LRPPRC, LRRC47, LRRC59, LRRC8C, LRRFIP1, LSM4, LSP1, LTA4H, LTF, LUC7L, LUC7L2, LUC7L3, LY75, LY9, LYAR, LYPLA1, LYRM7, M6PR, MAN1A2, MAN1C1, MAN2A1, MAN2A2, MAP2K3, MAT2A, MATR3, MBTPS2, MCAM, MCCC1, MCM3, MCM4, MCMBP, MCTS1, MDH1, MDH2, ME2, MELTF, MESD, MFAP3, MGAT1, MGAT2, MGAT4A, MGAT5, MGST3, MIF, MOGS, MPIG6B, MPO, MPZL1, MRPL45, MRPL58, MTCH2, MTM1, MTMR1, MTPAP, MVP, MX1, MYADM, MYH1, MYH9, MYL6B, MYO1D, MYO1G, MYORG, NAGA, NAGPA, NAMPT, NANS, NAP1L1, NAP1L4, NAPSA, NASP, NCSTN, NDRG1, NDST2, NDUFA10, NDUFA7, NDUFS1, NDUFS2, NDUFV1, NECTIN2, NECTIN3, NEK7, NEK9, NEU1, NHERF1, NHP2, NIBAN1, NIP7, NIPSNAP1, NME1, NME2, NNT, NOC2L, NOMO1, NOMO2, NONO, NOP2, NOP56, NOP58, NOTCH1, NOTCH2, NPC1, NPTN, NRCAM, NSDHL, NT5E, NUBP2, NUCLEOLIN, NUP210, NUTF2, OCIAD2, OGDH, OPA3, OSTC, OTUB1, OXCT1, P2RX4, P2RX7, P2RY11, P4HA1, P4HB, PA2G4, PABPC4, PACC1, PAICS, PAK2, PARK7, PARP1, PAXX, PBXIP1, PCBP1, PCBP2, PCCA, PCCB, PCK2, PCNA, PCYOX1, PDCD1, PDCD4, PDCD6IP, PDGFRA, PDHA1, PDIA3, PECAM1, PEX11B, PFAS, PFKL, PFKP, PFN1, PGAM1, PGK1, PHB1, PHEX, PI16, PIGT, PILRA, PIP4K2A, PIP4P1, PITPNA, PITRM1, PKM, PLAUR, PLBD2, PLEC, PLP2, PLRG1, PLSCR1, PLSCR3, PLXNA1, PLXNB2, PLXNC1, PLXND1, PMPCB, PNP, POFUT1, POGLUT1, POGLUT3, POTEE, PPA2, PPIA, PPIAL4E, PPIB, PPID, PPIG, PPM1G, PPP1CC, PPP2CA, PPP2R1A, PRAF2, PRDX1, PRDX3, PRDX4, PRDX6, PREP, PRF1, PRKAA1, PRKCB, PRKCSH, PRNP, PROCR, PRPF38A, PRPF4, PRPF40A, PRPF6, PRPS1, PRPSAP2, PSAP, PSAT1, PSMA1, PSMA3, PSMA4, PSMA6, PSMB2, PSMB8, PSMC1, PSMD1, PSMD13, PSME1, PSME2, PSME3, PTDSS1, PTGER2, PTGFRN, PTPN6, PTPN7, PTPRA, PTPRC, PTPRJ, PUF60, QSOX2, RAB10, RAB21, RAB27A, RAB7A, RAB8A, RABAC1, RAC2, RAC3, RACK1, RALYL, RAN, RAP1A, RAP1B, RASAL3, RB1, RBBP7, RBM25, RBM39, RBPJ, RCC2, RDX, RECK, REEP5, RELL1, RFC4, RFTN1, RGS14, RHOA, RHOC, RHOG, RIPOR2, RLF, RNASET2, RNF149, RNF167, RNH1, RNMT, RO60, ROCK2, RPA2, RPL10, RPL11, RPL12, RPL13A, RPL14, RPL17, RPL18, RPL18A, RPL22, RPL23, RPL24, RPL27A, RPL28, RPL3, RPL30, RPL32, RPL34, RPL36, RPL37, RPL4, RPL5, RPL7, RPL7A, RPL9, RPLP0, RPLP1, RPN1, RPN2, RPS11, RPS12, RPS14, RPS15A, RPS16, RPS17, RPS2, RPS20, RPS21, RPS23, RPS25, RPS27, RPS28, RPS29, RPS3, RPS3A, RPS4X, RPS5, RPS6, RPS6KA1, RPS8, RPSA, RSL1D1, RSRC2, RTCB, RTN3, RTN4, RUVBL1, S100A8, S1PR4, SACM1L, SAFB, SAFB2, SAMHD1, SAMM50, SAR1A, SATB1, SBDS, SDHA, SDHB, SEC13, SEC22A, SEC61A1, SEC61B, SEC62, SEC63, SEL1L, SELL, SELPLG, SEMA4A, SEMA4D, SEMA7A, SERBP1, SERINC3, SERPINB9, SF1, SF3A1, SF3A2, SF3A3, SF3B1, SF3B3, SH2D1A, SH3BP1, SHMT1, SHMT2, SIGIRR, SIGLEC5, SIGLEC7, SIGLEC9, SIRPB1, SIRPG, SIT1, SKP1, SLAMF6, SLAMF7, SLC12A6, SLC12A7, SLC15A4, SLC19A1, SLC1A4, SLC1A5, SLC20A2, SLC25A1, SLC25A22, SLC25A24, SLC25A4, SLC25A5, SLC25A6, SLC26A6, SLC27A2, SLC30A7, SLC35B2, SLC39A14, SLC39A6, SLC39A8, SLC3A2, SLC43A1, SLC43A3, SLC44A1, SLC44A2, SLC4A7, SLC5A3, SLC5A6, SLC7A1, SLC9A1, SLCO3A1, SMARCA5, SMARCC2, SMU1, SND1, SNED1, SNRPD2, SNRPD3, SNRPF, SNRPN, SNU13, SON, SORL1, SPATA13, SPINT1, SPINT2, SPOCK2, SPPL2A, SPTAN1, SQOR, SRP14, SRP68, SRP72, SRP9, SRPK1, SRPRA, SRPRB, SRRM1, SRRT, SRSF1, SRSF4, SSB, SSRP1, ST3GAL1, ST6GAL1, STAT5B, STIM1, STING1, STIP1, STK10, STOML2, STRAP, STT3A, STT3B, STX7, STXBP2, SUCLG1, SUMF2, SUN1, SUN2, SURF4, SUSD1, SUSD3, SYNCRIP, SYNGR2, SYP, TAGLN2, TALDO1, TAOK3, TAP1, TAP2, TAPBP, TBC1D10A, TBC1D10B, TBC1D10C, TCP1, TECR, TES, TF, TFAM, TFRC, TGFB1, TGFBR2, THEM6, TIGIT, TIMM50, TIMP1, TKT, TLN1, TLR2, TM2D1, TM7SF3, TM9SF1, TM9SF3, TM9SF4, TMC6, TMC8, TMED1, TMED4, TMED7, TMED9, TMEM106B, TMEM154, TMEM259, TMEM87A, TMIGD2, TMPO, TNFAIP8, TNFRSF14, TNFRSF18, TNFRSF1B, TNFRSF25, TNFRSF4, TNFRSF8, TNFRSF9, TNPO1, TOMM70, TOP1, TOR1A, TOR1AIP1, TPI1, TPM4, TPP2, TPRA1, TPST2, TPT1, TRAF3IP3, TRAP1, TRAT1, TRMT10C, TRPV2, TSLIG3B, TSPAN14, TSPAN18, TSPAN5, TSPO, TUBA1A, TUBA1B, TUBB2A, TUBB6, TWF2, TXN, TXNDC5, TXNIP, U2AF2, UBA1, UBE2D1, UBIAD1, UGGT1, UGP2, UPP1, UQCRC1, UQCRC2, UQCRH, UQCRHL, UROD, UXS1, VAMP5, VAPA, VAPB, VARS1, VASP, VAT1, VCL, VCP, VDAC1, VDAC2, VDAC3, VIM, VIPR1, VKORC1L1, VNN2, VRK1, VSIR, WARS1, WDR1, XCL2, XRCC5, XRCC6, XRN2, YARS1, YBEY, YWHAH, YWHAQ, YWHAZ, ZAP70, ZC3HAV1, ZCCHC17, ZDHHC18, ZDHHC2, ZDHHC5, ZFPL1, ZRANB2, ZYX
Column: media-4.xlsx-CS-Cys-T_cell_redox-gene
Caption: cysteines from 638 proteins are annotated as on the cell surface or are glycosylated (**Table S4**)

Genes (470): ABCB1, ABCC1, ABCC4, ACTB, ACTG1, ACTR2, ACTR3, ACVR1, ADAM10, ADAM17, AIFM1, AK2, ALCAM, ALDOA, ANO6, ANP32A, ANP32B, ANXA2, ANXA6, ANXA7, APEX1, APMAP, AQP3, ARL6IP1, ARPC1B, ARPC2, ARRB2, ATP1A1, ATP1A2, ATP1B1, ATP1B3, ATP2A2, ATP2B4, ATP5F1E, ATP5MF, BSG, BST2, BTLA, BTN2A1, BTN3A1, BTN3A2, BTN3A3, C1orf159, CADM1, CAND1, CANX, CAP1, CAPN2, CAPNS1, CAPZA1, CAPZB, CCAR2, CCR6, CCT3, CCT4, CCT5, CCT6A, CCT7, CCT8, CD151, CD2, CD200, CD200R1, CD226, CD27, CD274, CD28, CD300A, CD37, CD38, CD3G, CD4, CD40, CD44, CD46, CD48, CD5, CD53, CD55, CD59, CD6, CD7, CD70, CD84, CD8A, CD8B, CDC37, CDC42, CDC50A, CELF2, CEMIP2, CFL1, CLEC2B, CLIC1, CNN2, CNP, CNPY3, CORO1A, CPNE1, CR2, CS, CTSC, CXCR5, CYC1, DDX5, DENR, DHX9, DKC1, DNASE1L1, DPAGT1, DPP4, ECH1, EEF1A1, EEF2, EIF2S3, EIF3B, EIF4A1, EIF5A, EIF5B, EMB, ENO1, ENTPD1, EPHA4, ERAP1, ERMP1, ERO1A, ERP44, ESYT1, EVI2B, F11R, F2R, FAM3C, FAS, FLG2, FLNA, GALNT1, GANAB, GAPDH, GART, GIMAP1, GIMAP5, GLG1, GLIPR1, GLOD4, GLUD1, GLUD2, GNAI1, GNAI2, GNB1, GNB2, GOLM2, GOT2, GPR171, GPR174, GPR183, GPX4, GRHPR, GSTK1, GSTP1, GZMH, GZMM, HINT1, HK1, HLA-A, HLA-B, HLA-C, HLA-DPA1, HLA-DRA, HLA-DRB1, HLA-DRB5, HLA-E, HLA-F, HNRNPA1L2, HNRNPA2B1, HNRNPD, HNRNPF, HNRNPH2, HNRNPK, HNRNPL, HNRNPLL, HNRNPU, HNRNPUL1, HNRNPUL2, HSD17B10, HSP90AA1, HSP90AB1, HSP90B1, HSPA8, HSPA9, HSPD1, IARS2, ICAM1, ICAM2, ICAM3, ICOS, IDH2, IFNAR1, IFNAR2, IFNGR1, IGF2R, IGFLR1, IGSF8, IL10RB, IL18R1, IL1RAP, IL27RA, IL2RA, ILF3, ITGA3, ITGA4, ITGA5, ITGA6, ITGAL, ITGAM, ITGAV, ITGAX, ITGB1, ITGB2, ITGB7, JTB, KARS1, KDSR, KIAA2013, KLRC1, KLRD1, KLRG1, KLRK1, KRT1, KRT10, KRT14, KRT2, KRT6B, KRT78, LAIR1, LAMP1, LAMP2, LAP3, LCK, LCP1, LDHB, LGALS1, LMNA, LMNB1, LMNB2, LNPEP, LRRC8C, LTA4H, LUC7L2, LUC7L3, LY75, LY9, M6PR, MAN1A2, MCTS1, MDH1, MDH2, MGAT2, MGST3, MIF, MOGS, MPO, MYH9, MYO1G, NAP1L4, NDUFA10, NDUFS1, NDUFV1, NIBAN1, NME1, NNT, NOP56, NOP58, NPC1, NPTN, NT5E, OPA3, OSTC, OXCT1, P2RY11, P4HB, PA2G4, PCBP2, PCCA, PDCD1, PDGFRA, PECAM1, PFN1, PGAM1, PGK1, PIP4K2A, PKM, PLAUR, PLXNA1, PLXNB2, PLXNC1, POTEE, PPIA, PPIAL4E, PPIG, PPM1G, PPP1CC, PPP2CA, PRDX6, PRF1, PRKCB, PRNP, PRPF38A, PRPS1, PSMA6, PSMC1, PSMD1, PSMD13, PSME1, PSME2, PTDSS1, PTGER2, PTPRC, PTPRJ, RAB10, RAB7A, RAB8A, RAC2, RAC3, RACK1, RAP1B, RBM25, RDX, RECK, RFTN1, RHOA, RHOC, RHOG, RNF149, RO60, RPL10, RPL11, RPL12, RPL14, RPL18, RPL18A, RPL22, RPL23, RPL24, RPL27A, RPL28, RPL3, RPL30, RPL34, RPL36, RPL4, RPL7A, RPLP0, RPN1, RPN2, RPS11, RPS12, RPS14, RPS15A, RPS17, RPS2, RPS20, RPS21, RPS23, RPS27, RPS3, RPS3A, RPS5, RPS6, RPS8, RPSA, RSL1D1, RTCB, SACM1L, SAMHD1, SAMM50, SDHA, SEC13, SEC62, SELL, SELPLG, SEMA4A, SEMA4D, SERPINB9, SF1, SF3A1, SF3B1, SH2D1A, SIGIRR, SIRPG, SIT1, SLAMF6, SLAMF7, SLC12A6, SLC12A7, SLC15A4, SLC1A4, SLC25A1, SLC25A5, SLC25A6, SLC26A6, SLC3A2, SLC43A1, SLC44A1, SLC44A2, SLC9A1, SMU1, SNED1, SNRPN, SNU13, SON, SPINT2, SPOCK2, SQOR, SRRM1, SSB, ST3GAL1, ST6GAL1, STIM1, STIP1, STXBP2, SUCLG1, SUMF2, SUN1, SUN2, SYNCRIP, TAGLN2, TALDO1, TAP2, TAPBP, TCP1, TECR, TGFBR2, TIGIT, TM9SF3, TMED4, TMED7, TMED9, TMEM154, TMIGD2, TNFAIP8, TNFRSF14, TNFRSF25, TOP1, TOR1AIP1, TPI1, TRAT1, TRPV2, TSPAN14, TUBA1A, TUBA1B, TUBB2A, TWF2, TXNDC5, UBA1, UPP1, UQCRC1, VAMP5, VAPA, VCP, VDAC1, VDAC2, VDAC3, VIM, VNN2, WDR1, XRCC5, YARS1, YWHAQ, YWHAZ, ZDHHC18
Column: media-4.xlsx-Tcell_activate-Cys_redox_change-Gene
Caption: cysteines from 638 proteins are annotated as on the cell surface or are glycosylated (**Table S4**)

Paper: PMC10614875 (part 2 of 3)
